Paper: PMC11089701
Source: Rummagene, which extracts columns of genes from supplementary tables. Genes are given as human symbols even where the study used another organism, and not in the table's order.

Column: 11658_2024_590_MOESM1_ESM.docx-3-Name
Genes (10): PECAM1, CDH2, KLF2, TAGLN, ALKBH5, WTAP, METTL3, CDH5, METTL14, FTO
